Source: Rummagene, which extracts columns of genes from supplementary tables. Genes are given as human symbols even where the study used another organism, and not in the table's order.

Genes (23): ACACA, ACSL1, ARNT2, ARV1, CCL2, CDK1, COL23A1, COL3A1, CRTC3, DAB2IP, EDN1, EEA1, LHX1, PBK, PEX2, PID1, RAP1A, SNX7, SPP1, TNFAIP3, TOR1AIP1, TSPYL5, ZBTB7C
Column: 41598_2020_Article_75612.nxml--Candidate_gene
Caption: 4.8E−07. Associations at this significance level will inevitably contain many false positive results. Table **3**  Tentative associations in regions previously associated with blood lipid levels or dyslipidemia associated comorbiditiesPACRGPRKNTNFAIP3ZBTB7CDAB2IPCOL23A1MIR30DTSPYL5PEX2RAP1ASNX7EEA1DISP3UBIAD1ANGPTL7MTORMFN2EDN1ARNT2CRTC3SPP1TOR1AIP1LHX1ACACACCL2PBKARV1CDK1ACSL1COL3A1PID1

Paper: PMC7595098
